Paper: PMC12038472
Gene lists read by software from the paper's tables and supplementary files (Rummagene). Names were converted to human gene symbols, whatever the organism studied; row order is not kept.

Column: cjh-46-03-276.nxml-表1-靶基因
Genes (5): FANCI, FANCF, BRCA2, FANCA, FANCC
